Paper: PMC4196173
Gene lists read by software from the paper's tables and supplementary files (Rummagene). Names were converted to human gene symbols, whatever the organism studied; row order is not kept.

Column: oncotarget-05-6923-s002.xls-sup_table1-2000-2013_Ingenuity_Systems_Inc_All_rights_reserved
Caption: upregulated upon both treatments (GS-COM and GS-IFN gene lists are can be seen as **Supplementary material, Table 1 and Table 2**)
Genes (28): IL13RA1, PSMB9, BID, USP18, IDNK, SAMD9L, SNX10, CXCL10, EIF2AK2, FAS, INSL6, IRGM, STAT1, IL17RC, TAPBP, RNF19B, CX3CL1, HAP1, TAP2, HLA-G, HLA-B, WARS1, CREM, HLA-E, IFI27, CXCL9, IDO1, PSMB8

Column: oncotarget-05-6923-s002.xls-sup_table2-2000-2013_Ingenuity_Systems_Inc_All_rights_reserved
Caption: upregulated upon both treatments (GS-COM and GS-IFN gene lists are can be seen as **Supplementary material, Table 1 and Table 2**)
Genes (62): KLHL25, APOL6, MLKL, RNF213, GSDMD, TRAFD1, PDZRN3, PARP12, CASP7, LGALS3BP, VWA5A, TRIM25, PARP14, PSMB10, CLEC2A, GBP6, CYTIP, SOCS3, IFI35, CD274, AMIGO2, IRF9, IFIT3, SAMHD1, XDH, COXFA4L3, ENC1, OGFR, TRIM21, NLRC5, UBE2L6, DENND2B, IRAK2, PRKD2, NUB1, CASP4, TMCO4, IL15RA, UBA7, IL7, ATOSA, ZNFX1, GBP2, TAP1, GDNF, STAT3, PSME1, BATF2, GBP4, TAPBPL, FST, MOV10, PARP3, RMDN3, UACA, ADAR, CLEC2D, DTX3L, RIGI, STAT2, FGF10, IRF1
